Paper: PMC11962220 (part 2 of 2)
Gene lists read by software from the paper's tables and supplementary files (Rummagene). Names were converted to human gene symbols, whatever the organism studied; row order is not kept.

Column: Data_Sheet_1.xls-Supplementary_Table_06-Unnamed_1
Genes (773): RPL15, OPN1SW, CPNE3, FGF18, SGCZ, SMYD5, SREBF1, PPP4C, AFG1L, COQ10B, GRIN2A, STAG1, NAT8, NCAPG, NDUFA6, LRP11, CSE1L, NFIX, EIF3CL, ORAI3, UQCC2, DHH, DPYD, L3MBTL2, ASAH1, PTPRF, ZFP91, IHO1, CALU, WBP2NL, CORO1A, GLT8D1, PLAGL2, PSME4, TBX6, ZNF689, GCC1, TEX14, ZCCHC4, CAMK2N1, NOTO, SLC45A3, OR5B3, BTRC, ELAVL2, TET2, KDM4A, MIPOL1, GRM3, CHADL, CLN3, CNNM2, ANKRD13B, LRPPRC, PPA2, TAPBP, TANC2, H1-3, TAB1, POFUT1, PITX3, SEPTIN3, WRN, HARS2, FYN, SORCS3, PTPRJ, ZBTB22, MAPT, NCF2, CACNA1E, FHIP1A, LATS1, GRK4, CHAC2, BBX, FGL1, ASPHD1, HIRIP3, ATP6V0B, DNAJC1, FGF8, SPPL2C, GABRA6, SEMA3G, SYNGR1, GALNT16, COL16A1, DAG1, PCDHA4, GDPD3, LEMD2, ZNF800, TUBA1C, BAG5, BTAF1, APOC1, NT5DC2, DARS1, ZNF688, PSMG1, MLLT10, PDE4D, NUCKS1, GADD45G, VRK2, SULT1A1, NPAS1, WNT4, TTBK1, GCAT, LCORL, AGO2, C1QTNF4, KNDC1, MUL1, TMCO6, PHF1, KMT2D, TMEM219, SEMA3F, NCKIPSD, EIF4EBP3, PTPMT1, SULT1A2, AFF3, C1orf21, STH, SNX29, LRMDA, ETV7, NUDT12, SLC25A20, CYP2W1, CCDC24, SOX6, ITPR3, CAB39L, OR5B2, EIF4E3, RANGAP1, WDR82, FANCL, AKTIP, ZNFX1, B4GALT2, PHETA2, RAB3C, C1orf54, CWF19L1, PEF1, FAM76B, AP1G1, NOP14, FOXP2, CDC42, TPM3, CACNA2D2, CACNA1I, SLC44A2, DND1, SGF29, COA8, SETD1A, SMG7, MST1, MADD, NUPR1, DPCD, PPP2R3A, RNF43, NICN1, APOBR, MARS2, PRSS8, LSMEM2, RTN4RL1, SCG3, ASXL3, TBR1, ZNF668, DALRD3, HSD17B12, DOC2A, DOT1L, CKAP5, PTK7, KLHDC8B, KAT8, PKD2L1, TAT, HTR5A, ATXN7L2, THSD7B, ZNF638, SLC38A1, UBAP2L, AMBRA1, NMT1, GBF1, PRR15L, SSH2, QARS1, DDB2, PSD, AUTS2, SRF, DCAF5, VPS29, KIAA0825, MST1R, PCDHA5, DENND4B, IL27, HAX1, GNL3, SOX5, FN1, CD19, SHISA4, DRC3, H4C8, HCK, CFAP141, LCT, DCC, MAP3K19, CIART, SLC24A2, PM20D1, CHLSN, SPATS2, LPXN, RAB11FIP5, EXD2, NSRP1, NPIPB7, PREX1, LMTK1, FHL5, BRWD1, PURG, PSMC3, CPN1, FIMP1, HMGN1, THRB, GATAD2B, NFKB2, FAM120A, TCTN1, MAST4, FBXW4, IPO9, RAD51C, CTNNA2, MAT1A, ANAPC7, TMEM89, HEATR4, GLYCTK, TLR9, SLC41A1, ACMSD, IFT81, ARHGAP27, UBA7, AMIGO3, CYSTM1, SMDT1, MEF2C, NAGA, GNAT1, PCDHA9, NDUFAF3, CHUK, RBM25, HIVEP3, PRSS53, PRPF3, MCM6, BMPR2, KCND3, PRKAR2A, EMILIN1, RABEP2, BCL11B, CEP170, STK38, SLC25A13, PCDHA3, NAA80, MYBPC3, AK5, NR1D2, HEXIM1, CDKAL1, NUP210L, GATB, CDH8, KANSL1, CELSR3, CADM2, MACIR, PRKAG1, CUEDC2, CREB3L4, IST1, RUNX1T1, PROX1, UBOX5, HEATR5B, UBXN4, FOXP1, RAB13, RAPSN, STT3B, MARCHF5, KIAA2012, SUOX, MGAT3, RAB5B, NECTIN2, NOL4L, KCNJ3, FOXO3, LRP1B, NDST3, GLYAT, ZRANB3, JADE2, ARB2A, KNL1, SH2D4B, KLC1, JTB, TEX10, RCCD1, CIMIP7, INKA2, KCNAB2, SAXO2, TCF20, PRSS36, LSM4, KCNH3, YPEL3, PHLPP2, MAML3, BORCS7, EFL1, STAT6, SFXN2, PPCDC, SLC39A13, QRICH1, TTC12, PDE1C, ELOVL3, AMIGO1, FAM131A, TSPAN14, DBN1, SOX11, HEXIM2, TNRC18, DNAH11, SKA2, ARPC3, SLFNL1, PCDHA6, HPS6, PROK2, BCKDK, NPIPB6, SH2B1, ANKK1, SDK1, STX1B, C3orf62, LIN28B, SNRPC, AS3MT, OR4C5, CCDC71, FBXL19, USP19, DLL4, ANKHD1-EIF4EBP3, CDH15, SLC4A9, PAX4, NPAS3, INO80E, OR5B21, STAB1, CDHR4, WWP2, CRTC2, SLC26A6, IMPDH2, RAB29, TCF4, ANKHD1, CRHR1, APOE, PCMT1, KLC4, PPM1E, LANCL1, RPRD2, NFATC2IP, STIMATE, WDR6, NPM1, RPS27, PALM, PPTC7, MAGI2, RIMS4, MYBPHL, CUL9, NEGR1, DYDC2, RBM5, PLCD3, PMEL, POU5F2, FSCN3, TBC1D10B, EFCAB5, SLC39A1, PHF20L1, XRCC3, DYDC1, DCAF16, CPEB3, SP4, PRC1, TAOK2, PPP1CC, RHOA, TMOD2, PBRM1, ARHGAP15, APEH, DPH2, DNPH1, ARTN, COL11A1, HVCN1, EXOC4, EIF4G1, HBEGF, UCN2, WBP1L, SLC25A21, DNMBP, ARMH3, PHGR1, CORO6, CCDC134, NR1H3, TLCD3B, LAT, DOLPP1, OGA, GPX1, PRR7, TCTA, UBE2E1, IP6K3, STIMATE-MUSTN1, RMDN3, H2AZ2, SEPTIN1, KCTD20, GMPPB, FES, SDCCAG8, SP5, ILRUN, SRA1, CEP57, ACBD4, RAI1, SORT1, GINM1, CD2BP2, ASXL1, DCAKD, RPP25, HSPD1, DDX27, PFDN1, PTPA, KCNIP2, ATG13, PAXIP1, TWF2, SCAMP5, PACSIN1, SYPL2, C2orf78, BSN, PCDHA2, HSF5, FAM216A, OLFM4, ZNF48, SND1, SYNGAP1, GAD1, PSMD14, CRAT, SYT7, PLEKHM1, SLC24A3, MSL2, DRD2, ASTN2, MAPK6, TOMM40, IER5L, KATNIP, COX7B2, PURB, HYAL3, NPM3, BLTP3A, C17orf58, FASTKD5, TMEM170B, MON1A, GRIA4, SEPTIN4, MTMR4, NUMB, HCRTR1, EIF3C, NKIRAS1, PLEKHA1, KCNA4, MUSTN1, MSANTD4, ERICH2, ANAPC4, MTMR2, LMOD1, IGSF9B, PPIA, ADGRL2, BPTF, NCAM1, PTCH1, RFTN2, TRAIP, SPNS1, TNRC6A, DDX20, STAU1, ZMAT2, RBL2, CDK2, H1-0, TNRC6B, MTCH2, NCAM2, STRN, PLCL1, ESRRG, TRIOBP, DMXL2, TULP4, TMEM163, CD14, TMEM160, SLC4A10, FURIN, ADCY2, KATNA1, SLC39A8, ARL17B, DPP4, PRXL2A, TARS2, AMT, OR5B12, CTF1, UFL1, CALN1, KLF7, TM9SF4, SREBF2, BCL11A, MAP1LC3B, ZMIZ2, ITIH3, CYP2D6, HS6ST3, AGBL5, ADGRA1, GPN3, CDK5RAP3, IK, ANKS1B, NUP160, SLC38A2, ECM1, INKA1, RPS19BP1, FBXO31, TSNARE1, VAC14, PLCL2, SFMBT1, LRP4, FAM120AOS, RAD9B, ZNF23, AP3B2, ARFGEF2, COPZ2, NDUFA2, CYB561D1, PPP1R3C, ATXN2L, ZNF821, APBA1, ATP2A1, RAET1G, CCDC93, FOXO6, ST3GAL3, RHEBL1, GRK6, ZNF785, ZNF646, MAPK3, DDN, PDS5A, HARS1, KBTBD4, QTRT1, HYAL1, CTPS1, PCDHA1, UTRN, CUTA, P4HTM, ATXN1L, OST4, TRIM37, POLR2H, GID4, USP4, NT5C2, KPNA2, ZC3H7B, TPRKB, C12orf76, PPP1R13B, ABCC2, ALDOA, FNBP4, PCM1, KIFC1, NUP43, BAK1, NSF, HSPE1-MOB4, PAPLN, CELF1, NOVA1, ATP2A2, MARVELD3, PPM1M, ZNF408, PXT1, POLL, MYL11, SCMH1, ATPAF2, VKORC1, WNT3, CPS1, PCCB, F2, SPCS1, DISP2, LRRC4, DMRTA2, IPO13, PSMA5, AP3D1, IP6K2, CPEB1, BLOC1S2, EP300, ARHGAP1, NEK4, ARL4C, NR2F1, TUSC3, CHST10, SBK1, KCTD13, PCDHA8, LAMB2, IP6K1, PHF2, MIEF1, TUFM, CLCN2, ITIH4, FAM180B, RBFOX1, MLN, CNTF, SLC6A4, RBM6, BCL7C, MED4, GABRB2, MTSS2, ARF5, STX4, NDUFS3, ERBB4, ITIH1, NPIPB8, ATF4, PTPRN2, ALMS1, TBC1D5, MOB4, SPI1, R3HDM1, PACSIN3, EIF2B5, ARIH2, RNF123, ERBB3, ALAS1, UQCC5, GPR27, BOLL, LTAP1, PCDHA7, CYP17A1, ARMS2, FAM43B, AGBL2, ZFYVE21, RASA2, LONRF2, DUSP11, TOM1L2, PTK2, CAMKV, GTF3C1, ILF3, IKZF4, RMDN1, FBXL15, VPS33B, KIF3B, RAD51, WDR55, DGKZ, FAF1, SPDEF, CNGB3

Column: Data_Sheet_1.xls-Supplementary_Table_06-Unnamed_3; Data_Sheet_1.xls-Supplementary_Table_06-Unnamed_26
Genes (783): ELOVL3, AGO2, AUTS2, RPRD2, HVCN1, GABRA6, APOBR, H4C7, MTMR4, DOT1L, PLAGL2, NUCKS1, SLC39A8, STH, BAK1, ILRUN, GPR27, TM9SF4, IP6K1, BCL11A, H3C8, GDPD3, UFL1, ECM1, LAMB2, DPYD, BTAF1, LIN28B, SORT1, IMPDH2, KCTD13, AFG1L, WDR55, ZNF48, NOL4L, GPN3, ASXL3, FOXO3, OGA, DDX27, APBA1, PHLPP2, PRR15L, BAG5, SH2D4B, NOVA1, ADGRL2, TCF20, KIAA0825, KCTD20, MYO19, MUSTN1, APEH, DLL4, ATPAF2, NR1D2, FGF18, SLFNL1, PRKAR2A, ERICH2, RANGAP1, PCDHA5, CTNNA2, CDK5RAP3, TMOD2, LRPPRC, MYBPC3, TTC12, HAX1, NUP160, PTCH1, PRPF3, RIMS4, GRK4, CPN1, PAPLN, IL27, H4C8, PPM1E, H3C7, FAM120AOS, TMEM160, PTPRN2, PAX4, DHRS11, IPO9, STK38, CDK2, LATS1, TBC1D5, CEP57, RBFOX1, SAXO2, IHO1, TNRC6B, VRK2, ARL4C, ANKHD1, SLC44A2, FAM120A, PCDHA7, SMDT1, PTK2, MSL2, SND1, NUP210L, PSD, PTK7, CD2BP2, FBXO31, TUBA1C, TCTN1, RHEBL1, PPIA, NUP43, FHIP1A, DNPH1, UBAP2L, DMXL2, PROX1, ACMSD, CD14, CPS1, WDR6, RCCD1, FANCL, MCM6, ARHGAP1, DDB2, SCAMP5, NUPR1, TUSC3, STX4, RPL15, GALNT16, PPP1R13B, EIF3CL, SORCS3, NPAS1, GBF1, HSF5, MED4, SPCS1, NCAM2, ACBD4, CLCN2, MYL11, NR1H3, HIRIP3, TMCO6, STAU1, ABCC2, CRHR1, KANSL1, IK, NPIPB8, COL11A1, POU5F2, PHF1, MARS2, FAM180B, KIF3B, PRKAG1, PCDHA4, RBM6, PURG, PPTC7, ADCY2, HTR5A, MEF2C, DISP2, NCKIPSD, EFCAB5, EXOC4, RAD9B, STT3B, ARMS2, IST1, ATP6V0B, BLOC1S2, OR5B21, ITIH4, AMBRA1, CAMK2N1, ASB3, C1orf21, AFF3, WBP2NL, ZNHIT3, SLC25A20, UQCC5, DRC3, ZRANB3, FOXP1, SPATS2, WDR82, NSF, PSMD14, STAT6, SLC24A3, STX1B, SPNS1, NFATC2IP, PEF1, OR5B2, PDS5A, CHADL, CTPS1, ZNF408, FAM76B, TAT, HPS6, SLC41A1, HS6ST3, ZFP91, NPIPB6, CIMIP7, SEPTIN4, LCORL, MOB4, TCF4, SNX29, PCM1, NOL12, USP4, L3MBTL2, SLC45A3, DAG1, CCDC134, HSPE1-MOB4, MAPT, BCL11B, TOMM40, RFTN2, CCDC24, CNNM2, EIF4EBP3, PLCD3, RNF43, RAD51C, KIFC1, MTMR2, SULT1A1, CKAP5, MRM1, PCDHA6, GPX1, ALMS1, ASTN2, KCNJ3, MTCH2, TOM1L2, PSME4, ARB2A, HEATR4, ELAVL2, CYSTM1, FGL1, H2BC9, SMYD5, TET2, KCNIP2, AMT, HYAL1, HARS1, ESRRG, SLC26A6, SSH2, CACNA2D2, NICN1, C1orf54, PRC1, DOC2A, OPN1SW, LRRC4, KCNH3, PTPRJ, MADD, ETV7, SLC24A2, AK5, NKIRAS1, BMPR2, SLC4A9, FOXP2, SLC38A1, LPXN, FAM216A, TMEM219, SEPTIN1, UCN2, ARTN, ATG13, RTN4RL1, DCAKD, ANKHD1-EIF4EBP3, ALDOA, NEGR1, CLN3, NPIPB7, COQ10B, CUL9, DGKZ, IPO13, INKA2, MUL1, CPEB3, PAXIP1, STAB1, RAD51, SHISA4, ADGRA1, BLTP3A, KBTBD4, C2orf78, HBEGF, CAB39L, LAT, MGAT3, RPS19BP1, ARL17B, R3HDM1, NT5C2, RAET1G, ZNF638, RAB13, CALN1, H2AZ2, MARVELD3, ITIH1, JADE2, UTRN, PLCL1, NCF2, HCRTR1, TAB1, H1-3, DDN, GCC1, ZNF23, LMTK1, DBN1, TRIM37, SOX5, SLC38A2, SGF29, UBOX5, HYAL3, GMPPB, ZC3H7B, ZMIZ2, SPDEF, HEXIM2, TEX14, DENND4B, ASPHD1, MACIR, FOXO6, SLC6A4, GGNBP2, CNGB3, C17orf58, MON1A, EIF4G1, CFAP141, ZNF688, RASA2, ST3GAL3, PCMT1, MIEF1, CDHR4, CHLSN, TEX10, ERBB4, TNRC6A, FYN, SRA1, KNDC1, HEXIM1, SLC4A10, FHL5, HSPD1, MST1, OR5B3, CTF1, PPP4C, ARF5, GCAT, DARS1, ANAPC4, ZCCHC4, B4GALT2, FES, PRXL2A, GID4, CYB561D1, PBRM1, CACNA1E, EIF3C, ARMH3, PROK2, FIMP1, POLR2H, GLYCTK, SOX11, MAML3, NSRP1, SEPTIN3, PALM, MAP1LC3B, NPAS3, NPM1, FAM131A, RAB29, RABEP2, SYPL2, SFXN2, NDUFS3, GRIA4, PTPRF, AP3B2, PHF2, CPNE3, AP1G1, BTRC, DOLPP1, VKORC1, PRSS53, ANKK1, SCMH1, NMT1, PACSIN1, ZNF821, RPS27, TLCD3B, TMEM163, TBR1, GRIN2A, RAB5B, RPP25, DHH, ASXL1, ZMAT2, PCDHA3, ATF4, SNRPC, MYBPHL, MLLT10, LEMD2, GATAD2B, NDUFA6, CPEB1, DUSP11, PKD2L1, LSMEM2, SCG3, AMIGO1, STIMATE, DPH2, ZNF689, LONRF2, ITPR3, UBE2E1, PRR7, RAB3C, PCDHA2, NUMB, EIF4E3, PACSIN3, CCDC93, CADM2, NR2F1, BCL7C, NDST3, VAC14, GRK6, XRCC3, IER5L, AMIGO3, APOC1, GATB, LSM4, CORO1A, F2, PURB, PSMG1, TBX6, APOE, ARHGAP27, GNAT1, DDX20, CHUK, EXD2, RBM25, FAF1, CDH15, WNT3, SDCCAG8, NEK4, NDUFAF3, CACNA1I, EIF2B5, QTRT1, GPR75-ASB3, MST1R, PHGR1, UBA7, MRPS21, PHETA2, CDC42, CCDC71, SPI1, MIPOL1, RAB11FIP5, TARS2, KNL1, STAG1, ALAS1, TANC2, AS3MT, NDUFA2, DMRTA2, C1QTNF4, ZBTB22, RBL2, RAPSN, ILF3, IKZF4, SYNGAP1, NCAPG, RMDN1, PLEKHM1, FSCN3, DYDC1, RMDN3, RUNX1T1, GAD1, OR4C5, CELF1, FAM43B, ORAI3, HIVEP3, HEATR5B, SMG7, NPM3, SPPL2C, DPP4, PDE4D, H4C6, SLC25A13, FN1, SLC39A1, PXT1, CD19, ARIH2, SEMA3G, UBXN4, THRB, CRTC2, CDH8, TBC1D10B, JTB, LANCL1, INO80E, GTF3C1, WRN, NECTIN2, THSD7B, FBXL19, CORO6, PHF20L1, OST4, SUOX, TMEM89, ATXN7L2, FNBP4, SEMA3F, PPA2, BORCS7, BBX, ZNFX1, PM20D1, DRD2, KATNA1, NFKB2, TULP4, DYDC2, ARHGAP15, RNF123, CUEDC2, IP6K3, SP4, MTSS2, KLF7, KPNA2, CCDC39, PCDHA8, RBM5, H1-0, WBP1L, ASAH1, EP300, TTBK1, CYP2W1, TUFM, COA8, PCDHA1, EMILIN1, CHAC2, INKA1, PCDHA9, KATNIP, IP6K2, VPS33B, BSN, TAPBP, TMEM170B, FBXW4, OLFM4, KCND3, UQCC2, C3orf62, ZNF800, COX7B2, KLC4, TRAIP, P4HTM, LRP4, AKTIP, CYP17A1, PLCL2, SOX6, CWF19L1, ATXN1L, SYT7, ARPC3, AGBL5, WWP2, ZNF646, C12orf76, SKA2, GLT8D1, GINM1, PPP2R3A, GABRB2, BPTF, PREX1, TPRKB, PRSS36, FASTKD5, LCT, TSNARE1, CHST10, BOLL, ARFGEF2, PTPA, PPP1R3C, ATP2A1, TRIOBP, MAST4, CUTA, STIMATE-MUSTN1, KLC1, DALRD3, PFDN1, SFMBT1, OR5B12, SBK1, NOTO, PPP1CC, NOP14, ATXN2L, DCC, IFT81, DNMBP, VPS29, FGF8, KLHDC8B, CSE1L, HMGN1, NUDT12, POFUT1, PPCDC, IGSF9B, HARS2, NAT8, SETD1A, BCKDK, TPM3, DCAF16, ATP2A2, USP19, DND1, HCK, SDK1, CAMKV, ZNF785, PDE1C, CYP2D6, ANKS1B, MAT1A, RHOA, MSANTD4, YPEL3, DNAH11, SYNGR1, PSMA5, ANAPC7, POLL, CREB3L4, FBXL15, MAPK6, CIART, KMT2D, BRWD1, SREBF1, NCAM1, TCTA, QRICH1, STRN, LTAP1, NAGA, CNTF, FURIN, MAP3K19, LRMDA, PLEKHA1, KCNA4, SREBF2, COPZ2, KDM4A, SULT1A2, COL16A1, PCCB, TAOK2, NFIX, SH2B1, LMOD1, AP3D1, ANKRD13B, SP5, DPCD, TNRC18, GRM3, WNT4, PTPMT1, SLC39A13, ERBB3, HSD17B12, SGCZ, TWF2, PITX3, NT5DC2, TSPAN14, GLYAT, MLN, MAPK3, PSMC3, ITIH3, DNAJC1, SLC25A21, GNL3, SRF, ZNF668, KCNAB2, PMEL, CELSR3, ZFYVE21, PRSS8, CRAT, LRP11, DCAF5, PPM1M, CEP170, CDKAL1, RAI1, KAT8, TLR9, AGBL2, CALU, LRP1B, GADD45G, MAGI2

Column: Data_Sheet_1.xls-Supplementary_Table_06-Unnamed_10
Genes (784): FOXP2, NDST3, PPM1E, PCDHA6, DHH, RHOA, NOP14, KLF7, ATXN7L2, VKORC1, PTPMT1, SNRPC, DYDC1, TAT, STIMATE-MUSTN1, SREBF1, STIMATE, MYO19, PTCH1, KCNJ3, RASA2, EXOC4, BAG5, B4GALT2, MAML3, ZNHIT3, TAOK2, CTF1, LSMEM2, NUCKS1, GID4, UTRN, HS6ST3, PHF2, HTR5A, SYNGAP1, THSD7B, CRAT, DPH2, H2AZ2, PPP1R13B, PAPLN, FOXP1, COA8, ZC3H7B, C3orf62, MLN, PCDHA4, TBX6, NUP160, SLC41A1, DOT1L, CAMKV, INKA2, TMEM163, SKA2, CELF1, RFTN2, RAPSN, GINM1, FYN, ARMH3, OST4, DNAH11, FANCL, ITIH4, C1orf54, NCF2, WDR6, RAET1G, SEPTIN1, CELSR3, NUMB, IK, GTF3C1, NEGR1, NOL4L, WNT3, FURIN, STAG1, VPS33B, DUSP11, PDE1C, SPCS1, RPP25, MOB4, CPN1, AMIGO3, PREX1, PACSIN1, HCRTR1, KCTD13, DDX20, MUL1, COPZ2, HARS2, IL27, STRN, MAGI2, SSH2, ARF5, SLC38A1, DGKZ, SOX11, CWF19L1, ZNF408, NUP43, CUL9, STX1B, CRTC2, SORT1, H1-3, CADM2, IMPDH2, KLHDC8B, NFATC2IP, NT5DC2, BLTP3A, AGO2, ANKS1B, USP4, TARS2, STAT6, ERICH2, NUPR1, DCAF16, KIAA0825, LMTK1, DMXL2, GPR75-ASB3, GPX1, CKAP5, ARHGAP27, CYB561D1, ARB2A, SLC44A2, ETV7, LRMDA, HVCN1, FAM131A, USP19, STK38, POLL, ELOVL3, RPS19BP1, GRK4, NUDT12, SLC6A4, ASAH1, CTNNA2, ARHGAP15, POFUT1, ARTN, PHETA2, ZNF646, KATNIP, STT3B, WBP2NL, ALDOA, SLC26A6, KCNA4, GPN3, SLC24A2, SETD1A, FNDC3A, NFIX, SCMH1, EIF4G1, ZBTB22, FOXO6, CD19, NOTO, PRC1, RAD51, CPS1, XRCC3, KDM4A, CPEB1, HSPD1, MAPK6, TAB1, KLC1, GLYCTK, ABCC2, NPM1, PTK2, TCF4, PPA2, WRN, PCDHA9, CPNE3, HEXIM2, FHL5, FAM43B, AMT, FAM216A, TRIOBP, LRPPRC, MLLT10, PROK2, KIFC1, IP6K2, NFKB2, TMEM160, COQ10B, ZNF48, PAX4, QTRT1, POLR2H, ANKRD13B, SMDT1, ZRANB3, OR5B12, CAB39L, IFT81, CORO6, MARS2, MYBPC3, POU5F2, FN1, UQCC2, PPP1CC, KIAA2012, CYSTM1, TM9SF4, SPPL2C, MRPS21, ECM1, KCNH3, TOMM40, GBF1, NDUFA2, ASPHD1, H2BC9, SH2B1, CFAP141, ERBB3, KPNA2, MRM1, MAT1A, WDR82, SGCZ, FIMP1, MEF2C, CAMK2N1, BORCS7, TNRC18, CUEDC2, PCCB, C1QTNF4, C2orf78, PEF1, RAB13, ZFP91, ZNF689, NICN1, PSD, UBE2E1, DCAF5, FBXO31, LRP11, NPIPB8, H3C7, LRRC4, CLCN2, AUTS2, ATXN2L, TCF20, ASXL3, ACMSD, CALU, MTMR2, NPIPB6, DYDC2, MIEF1, RAB5B, FAM120A, SYT7, CHAC2, HBEGF, EIF3C, TLCD3B, MYL11, ZNF688, BAK1, HSD17B12, PCMT1, RAD51C, CACNA1I, CDK5RAP3, MST1, IGSF9B, TSPAN14, GATB, RBFOX1, DPCD, SNX29, HEATR4, H3C8, SRA1, KCTD20, UBAP2L, CHADL, SND1, KMT2D, GCAT, TPM3, SLC39A8, FAF1, STH, APOBR, CNGB3, LRP1B, PRPF3, AFF3, IST1, PCDHA7, MAP3K19, FES, GRK6, CTPS1, AP3B2, NR1H3, PCDHA5, TMOD2, EFCAB5, MON1A, PKD2L1, CYP2W1, GMPPB, FHIP1A, BCL11A, CCDC93, RUNX1T1, NR1D2, PDS5A, EP300, MUSTN1, SPATS2, OPN1SW, BTRC, SLC25A13, PRSS8, ALMS1, EXD2, SLC24A3, TWF2, SLC39A13, GPR27, FAM76B, KLC4, ATXN1L, AGBL2, PCDHA1, ZNF800, HPS6, TULP4, PSMA5, IKZF4, FAM120AOS, NDUFA6, CHUK, BSN, ATP2A2, PPP2R3A, NSF, RPL15, OGA, CYP17A1, MYBPHL, ANAPC4, GABRB2, TEX10, CDKAL1, GATAD2B, ARL4C, ATP2A1, PLCL1, TOM1L2, MIPOL1, PLAGL2, ZNF821, BLOC1S2, ANKK1, MED4, ATPAF2, LTAP1, AP3D1, RIMS4, WDR55, DCAKD, SLC4A9, BRWD1, PLCD3, C1orf21, CNTF, TNRC6A, PPP4C, PRSS36, SLC25A20, ASTN2, SFXN2, DNAJC1, CORO1A, HEATR5B, LAMB2, ILF3, LCORL, PDE4D, EIF4EBP3, AMIGO1, COL16A1, GGNBP2, GCC1, PRR15L, UBXN4, TSNARE1, ITIH3, MAPT, PPM1M, RAB29, PITX3, PSMG1, ANKHD1-EIF4EBP3, SLC39A1, DOC2A, TTC12, SLC25A21, PALM, TMEM219, DOLPP1, FBXL15, GNL3, SEMA3G, PRR7, TBR1, OR5B3, OR4C5, CEP57, F2, NT5C2, CSE1L, TTBK1, KIF3B, FNBP4, MGAT3, CHST10, GABRA6, PTPRJ, PSMC3, LONRF2, IPO13, NCAM2, SREBF2, CACNA1E, SOX6, RBL2, RBM25, LSM4, RABEP2, MAP1LC3B, UFL1, OLFM4, CCDC24, PMEL, SGF29, SH2D4B, GAD1, RAB3C, FSCN3, PTPA, NCKIPSD, ESRRG, JTB, TCTN1, CCDC134, PHGR1, STAU1, PSMD14, AP1G1, NAGA, TPRKB, HIRIP3, KAT8, ZCCHC4, AGBL5, CD14, PRXL2A, HSF5, SPI1, KCND3, TEX14, GRIA4, TBC1D5, NPAS3, PCDHA8, MTSS2, HYAL1, ZNF668, ARHGAP1, PRSS53, DDN, RNF123, MSL2, NOVA1, DHRS11, SHISA4, NDUFAF3, ZNF638, STAB1, ATG13, TMCO6, SPDEF, WWP2, SMYD5, ZNF785, HAX1, MTCH2, TBC1D10B, MSANTD4, HYAL3, FASTKD5, DCC, NCAM1, H4C6, PHF20L1, TCTA, RPRD2, FAM180B, IP6K3, UCN2, SULT1A2, PURG, SYNGR1, C12orf76, DDB2, BCL7C, ACBD4, SRF, LEMD2, AMBRA1, RAD9B, ADGRL2, PLEKHA1, STX4, ITPR3, SLC4A10, PXT1, PROX1, DRC3, CNNM2, TUSC3, CLN3, UQCC5, NOL12, DARS1, KCNIP2, IER5L, GADD45G, CDH8, HIVEP3, TRAIP, ASXL1, CREB3L4, GLYAT, HCK, H4C8, CDH15, PBRM1, ANAPC7, EIF3CL, SCG3, TAPBP, SYPL2, NKIRAS1, SPNS1, CDC42, RAI1, ZFYVE21, NECTIN2, ARFGEF2, PHF1, KANSL1, PSME4, IHO1, PM20D1, SDCCAG8, ZMIZ2, VAC14, CIMIP7, BOLL, H4C7, NSRP1, APEH, PRKAR2A, ALAS1, LRP4, DENND4B, BMPR2, LATS1, CDK2, CEP170, NPM3, JADE2, QRICH1, PHLPP2, ARPC3, ZMAT2, ATF4, ATP6V0B, H1-0, ARMS2, APBA1, PCDHA2, LCT, OR5B21, LIN28B, TLR9, PCM1, NR2F1, TUBA1C, PTPRF, BPTF, UBA7, TMEM89, RPS27, GRM3, WBP1L, UBOX5, RHEBL1, EIF4E3, GLT8D1, SULT1A1, L3MBTL2, KCNAB2, ORAI3, GDPD3, PTK7, CALN1, CCDC71, ZNF23, PPP1R3C, CYP2D6, IPO9, CACNA2D2, DAG1, PACSIN3, PPCDC, SMG7, HEXIM1, HARS1, SCAMP5, ST3GAL3, GNAT1, CCDC39, DLL4, PRKAG1, CPEB3, RTN4RL1, PLCL2, INO80E, YPEL3, DBN1, KNDC1, PAXIP1, DPYD, FGL1, AS3MT, MAST4, MADD, SEPTIN3, TET2, RBM6, DALRD3, NDUFS3, PPTC7, FBXL19, FGF8, SFMBT1, LMOD1, ERBB4, ANKHD1, NMT1, HSPE1-MOB4, AFG1L, DNMBP, DPP4, SLFNL1, APOE, SOX5, IP6K1, HMGN1, TUFM, CIART, DMRTA2, SDK1, ZNFX1, EIF2B5, APOC1, EMILIN1, PLEKHM1, CUTA, CDHR4, CHLSN, TMEM170B, MARVELD3, LANCL1, DRD2, PFDN1, P4HTM, SAXO2, PPIA, NUP210L, VRK2, SP5, MACIR, ITIH1, INKA1, RBM5, MCM6, FBXW4, DISP2, ARIH2, SBK1, BBX, SORCS3, LPXN, NAT8, BCL11B, DDX27, ILRUN, GRIN2A, R3HDM1, NPAS1, FGF18, KNL1, OR5B2, RMDN1, RANGAP1, NEK4, ADCY2, TRIM37, KATNA1, COL11A1, GALNT16, THRB, RCCD1, SLC38A2, VPS29, SP4, MAPK3, ELAVL2, PURB, PCDHA3, COX7B2, DNPH1, CD2BP2, MST1R, SEMA3F, SLC45A3, PTPRN2, TANC2, ADGRA1, NPIPB7, NCAPG, BCKDK, MTMR4, C17orf58, CRHR1, TNRC6B, WNT4, LAT, KBTBD4, AKTIP, SEPTIN4, FOXO3, DND1, SUOX, RNF43, ARL17B, RAB11FIP5, RMDN3, BTAF1, AK5

Column: Data_Sheet_1.xls-Supplementary_Table_07-Unnamed_1
Genes (186): GINM1, NAA80, UBOX5, RMDN1, EP300, RAD51, LATS1, WDR6, ITPR3, CYP2D6, NDUFA2, DYDC2, SUOX, MADD, LEMD2, AP1G1, STX1B, OPN1SW, AMT, SLC25A21, DNAH11, ZNF646, IHO1, DDX20, BTRC, SEPTIN1, DMXL2, C1QTNF4, P4HTM, RMDN3, HTR5A, SREBF1, LAMB2, NUP210L, PLCL1, EXOC4, LMOD1, PDS5A, LRRC4, ARHGAP1, PHF2, CALU, CDK5RAP3, TBX6, CEP170, GMPPB, DRC3, PXT1, SDK1, PRSS53, INKA2, PACSIN3, TSPAN14, CNGB3, MSANTD4, NT5C2, APEH, TCF20, SLC38A2, AFF3, ZCCHC4, XRCC3, AFG1L, KIF3B, SMG7, TMOD2, VKORC1, KCNIP2, SP5, TMEM163, GRIN2A, PDE1C, NAGA, PREX1, ETV7, NDUFAF3, GRK4, DISP2, PRXL2A, SLC39A13, ZFYVE21, HARS1, OLFM4, FNBP4, DOT1L, SETD1A, L3MBTL2, SDCCAG8, PCDHA8, UFL1, PCDHA7, SMDT1, ZNF23, PRKAR2A, PCDHA2, SCG3, TPM3, GPX1, MST1, CORO6, MST1R, CWF19L1, NDUFS3, MAML3, PCDHA9, FASTKD5, KAT8, PPM1M, TNRC6B, ATG13, FAM180B, ZMAT2, PPA2, HARS2, ERICH2, CCDC71, GATB, KPNA2, DPYD, DDB2, CHST10, WDR55, VPS33B, RANGAP1, PM20D1, LANCL1, PRSS36, CYSTM1, NICN1, CD2BP2, KCNH3, ECM1, BLOC1S2, SYPL2, ANAPC4, NUP43, FHIP1A, DNPH1, SND1, UBA7, BSN, CUL9, TOM1L2, WBP2NL, NMT1, ILRUN, CPS1, QRICH1, SRA1, CREB3L4, NDUFA6, DCAKD, STX4, TARS2, NUMB, BAG5, DGKZ, CADM2, LRP4, IGSF9B, DALRD3, ZNF668, SLC39A1, RPRD2, ATXN7L2, TTC12, HYAL3, PPP1R13B, EFCAB5, BCKDK, EIF4E3, PHLPP2, MTCH2, RNF123, BPTF, EMILIN1, KLC1, TMCO6, DCAF16, NCKIPSD, PCDHA4, PCCB, TET2, SEMA3F, RBM6, MARVELD3

Column: Data_Sheet_1.xls-Supplementary_Table_08-Unnamed_1
Genes (79): SUOX, DNPH1, CEP170, LMOD1, ATXN7L2, DNAH11, NAGA, ANAPC4, UBOX5, SLC38A2, MST1R, CUL9, GATB, PPP1R13B, WDR6, RPRD2, GMPPB, DYDC2, NICN1, GINM1, TOM1L2, PACSIN3, QRICH1, TSPAN14, SP5, CNGB3, UFL1, KLC1, LATS1, BSN, ZNF23, PHF2, BAG5, P4HTM, AMT, STX4, FAM180B, AP1G1, NUP210L, PRKAR2A, TNRC6B, PLCL1, SYPL2, KIF3B, SEPTIN1, TCF20, LEMD2, KCNH3, VKORC1, KAT8, SDK1, ZFYVE21, RNF123, SCG3, NUP43, RAD51, SLC39A1, SMDT1, ZCCHC4, CCDC71, NDUFA6, MST1, GRK4, MAML3, SEMA3F, CYP2D6, PHLPP2, UBA7, ZNF646, FASTKD5, XRCC3, RBM6, CREB3L4, PDE1C, ILRUN, ERICH2, SDCCAG8, GPX1, VPS33B

Column: Data_Sheet_1.xls-Supplementary_Table_08-Unnamed_21
Genes (80): ERICH2, BSN, SEPTIN1, PHLPP2, SEMA3F, ATXN7L2, ZNF646, SLC39A1, DNPH1, GPX1, SDK1, WDR6, CREB3L4, TSPAN14, LATS1, ZNF23, VPS33B, LMOD1, KCNH3, DNAH11, RPRD2, ILRUN, GINM1, UBOX5, ANAPC4, SDCCAG8, PACSIN3, XRCC3, FAM180B, PRKAR2A, GMPPB, MAML3, RNF123, BAG5, NDUFA6, CEP170, TCF20, CCDC71, NUP210L, DYDC2, CYP2D6, QRICH1, RAD51, TNRC6B, CUL9, STX4, SUOX, RBM6, SCG3, KIF3B, CNGB3, AMT, GATB, UBA7, LEMD2, ZCCHC4, KAT8, UFL1, NAGA, GRK4, P4HTM, SLC38A2, SMDT1, SP5, TOM1L2, ZNF668, NUP43, VKORC1, NICN1, FASTKD5, KLC1, MST1, MST1R, ZFYVE21, PLCL1, PPP1R13B, PHF2, PDE1C, SYPL2, AP1G1
